Source: Rummagene, which extracts columns of genes from supplementary tables. Genes are given as human symbols even where the study used another organism, and not in the table's order.

Genes (5): ALDH4A1, ALDH7A1, ALPL, PLPBP, PNPO
Column: children-10-00553.nxml--GENE

Paper: PMC10047402
